Paper: PMC10243823
Gene lists read by software from the paper's tables and supplementary files (Rummagene). Names were converted to human gene symbols, whatever the organism studied; row order is not kept.

Column: jciinsight-8-146496.pdf-12-Unnamed_0
Genes (7): CHGA, CXCL8, IL1B, LGR5, LYZ, MUC2, PCNA
